Source: Rummagene, which extracts columns of genes from supplementary tables. Genes are given as human symbols even where the study used another organism, and not in the table's order.

Genes (14): AKT1, ALDH1A1, ALDH1A2, ALDH1A3, CYP11A1, DHH, GLI1, GLI2, GLI3, IHH, PTCH2, SHH, STAR, SUFU
Column: mmc1.docx-2-Antibody

Genes (421): AACS, ABCB1, ABHD12B, ABL2, ACADL, ACAT1, ACLY, ACSM3, ACSM4, ACSS2, ADAMTS1, ADGB, ADGRF5, AGL, AGR2, AIFM3, AIG1, AK7, ALDH1A1, ALDH1L1, ANGPTL3, ANKEF1, ANKRD22, ANKRD55, ANKRD66, ANXA9, APOBEC1, APOBEC4, ARMC3, ARSK, ASAH1, ASGR2, ATF3, ATP1B1, ATP2C2, ATP6V0E1, ATP6V1B1, B3GALNT1, B3GNT4, BAIAP2L1, BBOF1, BCAS1, BCL2A1, BICDL2, C10orf67, C1orf87, C6orf118, C6orf52, CA12, CA13, CA4, CACNA1G, CACNG6, CALB1, CAPS2, CAPSL, CASR, CATSPERB, CCDC110, CCDC146, CCDC17, CCDC175, CCDC181, CCDC190, CCDC30, CCDC60, CCL17, CCL28, CCL4, CCN1, CCNA1, CD300LG, CD68, CDC50B, CDCP1, CDH1, CDH6, CDHR4, CDKL4, CELSR1, CFAP107, CFAP126, CFAP141, CFAP144, CFAP161, CFAP184, CFAP210, CFAP251, CFAP263, CFAP43, CFAP47, CFAP52, CFAP70, CFAP73, CFAP77, CFAP95, CFTR, CHMP2B, CHRDL2, CHRNA6, CHST9, CIBAR2, CIMAP2, CIMIP1, CIMIP2B, CIMIP6, CIMIP7, CLDN4, CLIC5, CNMD, CNN1, COL13A1, COL28A1, CR2, CRB3, CSMD3, CST6, CYB561, CYP27B1, CYP4B1, CYP51A1, CYP7A1, DAW1, DCDC1, DCDC2B, DLK1, DLL1, DMBT1, DNAAF1, DNAAF11, DNAH1, DNAH11, DNAH2, DNAI1, DNAI2, DNAI3, DNAI4, DNAJB13, DPEP2, DRC10, DRC11, DRC12, DRC9, DRP2, DSP, DUSP14, DUSP29, DYNLT4, DYNLT5, EBP, ECT2L, EDARADD, EFCAB10, EFCAB12, EFEMP1, EFHB, EFHC1, EFHC2, EHF, ELF3, ELOVL6, EMB, ENO4, ENPEP, ENTPD3, EPHA4, EPHX1, ERICH2, ERICH5, ERO1B, ESRP1, EVA1A, EXPH5, F11R, F2RL2, FA2H, FABP3, FAM216B, FAM3D, FDFT1, FFAR4, FJX1, FLRT3, FMO1, FMO3, FOS, FOXA1, FOXA2, FOXJ1, FRK, FRMD5, FRMPD2, FUT2, GABRP, GALNT3, GAS2, GJB1, GK, GLB1L2, GLIPR1, GLMP, GM2A, GNMT, GPRC5C, GPRC5D, GPX2, GRM6, H2BC21, H3C6, HADHB, HAGH, HEPACAM, HHATL, HMGCR, HMGCS1, HNF1B, HOOK1, HOXA2, HSD11B2, HSD17B14, HSD17B4, HSD17B7, HVCN1, INHA, INSIG1, IQUB, IVD, JHY, KDF1, KIAA0319, KIF6, KRT18, KRT19, KRT39, KRT8, LAD1, LCA5L, LDLRAD1, LGR5, LIAT1, LRATD1, LRGUK, LRP11, LRRC10B, LRRC18, LRRC23, LRRC34, LRRC36, LRRC46, LRRC71, LRRIQ1, LSS, LTF, MACIR, MAL2, MAN2B2, MAP3K19, MARVELD3, MCRIP2, MEGF9, MET, MGAT3, MGAT4C, MMAB, MMP9, MORN3, MORN5, MSLN, MSMO1, MSR1, MT-ND6, MUC4, MYB, MYH14, MYO5C, NAA35, NAAA, NALF1, NCALD, NECTIN4, NEK10, NEK5, NIT1, NPC1, NPR3, NSDHL, ODAD2, PAQR9, PARD6B, PAX8, PCDH15, PDCL2, PERM1, PERP, PGPEP1L, PGRMC1, PHYH, PHYHIPL, PIERCE1, PIH1D2, PIM2, PKD2L1, PLCH1, PLEKHG6, PLTP, PPIL6, PPP1R42, PRDX3, PRPH, PTHLH, PTPN5, PTPRN, RASGRP1, RGCC, RHOV, RIBC1, RIPK4, ROMO1, ROPN1L, RPS6KA3, RSPH14, RTN4, SAXO4, SBK2, SC5D, SCAP, SCARB1, SCD, SCIN, SCNN1A, SEC14L3, SELENOI, SELPLG, SERPINA1, SERPINA7, SERPINB5, SERPINI2, SGMS2, SGPP2, SH3GL2, SLAMF6, SLC13A1, SLC15A2, SLC19A3, SLC26A6, SLC28A3, SLC34A2, SLC35F5, SLC38A6, SLC39A2, SLC44A4, SLPI, SNTN, SORCS1, SORD, SOWAHB, SPA17, SPACA1, SPAG16, SPAG17, SPAG6, SPAG8, SPEF2, SPTLC3, SQLE, ST14, ST8SIA5, STARD4, STOML3, STPG1, SULT2A1, SYT1, SYT7, TACSTD2, TAFA4, TC2N, TEKT1, TEKT2, TEKT3, TEX14, TEX26, TFRC, TGFA, TJP3, TLR8, TM7SF2, TMC4, TMED3, TMEM191B, TMEM205, TMEM212, TMEM232, TMEM45B, TMEM79, TMPRSS15, TMPRSS2, TNF, TNNC2, TPPP3, TRIM29, TSGA10, TSKU, TSPAN1, TSPAN12, TST, TTC21A, TTC23L, TTLL9, UBE2U, UBXN10, UCHL1, UPK1B, VEGFC, VNN2, WDR38, WDR93, ZBBX, ZC2HC1C, ZMYND10, ZMYND12, ZSWIM2
Column: mmc2.xlsx-Table_S6-Name

Genes (331): ABCA9, ABHD4, ACER3, ACTA1, ADAMTS14, ADAMTS4, ADAMTS8, ADAMTS9, ADAMTSL1, ADAMTSL4, ADGRL4, AGBL3, AIF1L, ALDH1A1, ALKAL1, AMPD3, ANPEP, ANXA2R, APOA1, APOD, AQP3, ARC, ARHGAP22, ARHGAP27, ARHGAP6, ARHGDIB, ARHGEF1, ARHGEF3, ARHGEF9, ARRDC3, ARSB, ARX, ASB10, ASPM, ATAD2, ATP6V1C1, BAALC, BCAP29, BLNK, BMERB1, BUB1, BUB1B, C12orf75, C16orf54, C1R, C1S, CA2, CA8, CACNA1A, CACNG7, CARD10, CBFB, CCDC9B, CCN1, CCNB1, CCNB2, CCNF, CCSER1, CD200, CD38, CDC42, CDK9, CDKN2B, CEMIP, CENPF, CHST9, CLIC6, CNNM4, COBLL1, COL7A1, COLEC12, CORO6, CPB1, CPXM1, CRABP2, CRACDL, CRISPLD1, CTSL, CXCR4, CYB5A, CYP11A1, CYP2S1, CYP4F22, DEFB1, DENND2A, DES, DHRS3, DHRS9, DIPK1A, DLX2, DLX5, DNAJC27, DOCK2, DRC10, DUSP14, DUSP4, ECM2, EDN1, EDNRB, EFNB2, EGFL6, EMCN, EMILIN2, ENPP4, ENPP6, EPB41L4B, EPHB6, EPHX1, ERC2, ESPL1, EVA1C, F3, FAM110B, FAM110C, FAM53B, FBLN7, FGF1, FGL2, FREM2, FUCA1, GABRP, GALP, GAS1, GASK1A, GASK1B, GDE1, GDF15, GGA3, GLDN, GM2A, GNA12, GNG4, GPR137B, GPR158, GRB14, HECW2, HEXB, HID1, HMMR, HPSE, HTR1D, ID4, IGSF9, IL18, IL2RB, IL33R, INSIG1, IRAG1, ISLR2, ISM1, ITIH5, ITPKB, KCNJ16, KCNJ2, KCNJ5, KCNK12, KCNMA1, KCNQ5, KIF21B, KIT, KLF15, KLHL21, LAMA4, LEF1, LIX1, LMO2, LMOD1, LOXL4, LYPD5, MANEAL, MCFD2, MEIS2, MELTF, MESP2, MGARP, MGLL, MGP, MGST1, MICALL1, MKI67, MLXIP, MME, MORC2, MPC1, MST1R, MXRA8, MYBL2, MYCN, NAV3, NDN, NEFL, NES, NEU1, NGLY1, NPNT, NPR3, NR5A2, NRG1, NRP2, NTNG2, NUP210, OGDHL, OLR1, OSBP2, OSR2, PACSIN1, PDE2A, PDK4, PDZRN4, PECAM1, PHLDA1, PHYHIPL, PIR, PKNOX2, PMP22, POLA2, POLE, POMGNT2, POMK, PPFIBP1, PPP1R12B, PPP4R4, PRAG1, PRNP, PRR11, PRR15, PSAP, PTCH2, PTGER3, PTHLH, PTPRE, RAB27B, RAB31, RAB3B, RAP2B, RASL11B, RASSF2, RBKS, RBP4, RCSD1, RET, RGS5, RNF144B, RNF180, RPIA, RRM2, RUSC2, S1PR1, SAMD4A, SASH1, SCAP, SCD, SCHIP1, SCN3A, SELENBP1, SELL, SEMA6A, SEMA7A, SERINC4, SERPING1, SERTAD4, SETD6, SFRP5, SGCG, SH2D1A, SHCBP1, SLC33A1, SLC35G2, SLC36A3, SLC51B, SLC6A6, SLC7A2, SLITRK5, SMPDL3A, SOBP, SOX9, SPON2, SPRY1, STAC2, STARD8, STMN2, SULF1, SYT2, TAF4B, TAFA3, TBX3, TFG, TGFA, TGFB3, THBD, THBS2, THBS4, TINAGL1, TMEM123, TMEM144, TMEM150C, TMEM158, TMEM254, TMT1A, TNC, TOP2A, TOX3, TPST2, TPX2, TRAF5, TRIM54, TRIM9, TRPC4, TRPM6, TSPAN12, TSPAN2, TXNIP, UBE2C, UCP2, UGCG, UNC45B, UNC5C, VASN, VCAN, VGF, VLDLR, VPS51, VSIG10, WDR86, WNT7B, ZDHHC2, ZFPM2, ZNF365, ZNF667, ZNF74, ZSWIM4
Column: mmc2.xlsx-Table_S7-Name

Paper: PMC10982869
